Paper: PMC4277244
Gene lists read by software from the paper's tables and supplementary files (Rummagene). Names were converted to human gene symbols, whatever the organism studied; row order is not kept.

Column: ijo-46-02-0487.nxml--Unnamed_3
Caption: in cancer’ (Table III). Several common putative target genes were included in this pathway (**Table IV**)  miR-23b/27b common target genes highly expressed in bladder cancerSymbolPAX8CDK6EGFREPAS1AKT2FGF1RUNX1FGF5TPM3SMAD4LAMC2RUNX1T1RETMITFc-MetFGF14KRASTRAF5GSK3BMAPK1MDM2PRKCB
Genes (22): MET, PRKCB, FGF5, FGF14, PAX8, MDM2, EGFR, RUNX1T1, CDK6, RET, EPAS1, LAMC2, AKT2, KRAS, TPM3, TRAF5, SMAD4, RUNX1, GSK3B, FGF1, MAPK1, MITF
